Paper: PMC4245774
Gene lists read by software from the paper's tables and supplementary files (Rummagene). Names were converted to human gene symbols, whatever the organism studied; row order is not kept.

Column: 12974_2014_Article_194.nxml--Unnamed_1
Caption: at 10 to 14 μm. Slides were rinsed in PBS and then blocked in 0.**2**  Primary antibodiesAIF1BRN3ACASP3GFAPJUNSOX9TNFα
Genes (6): JUN CASP3 AIF1 POU4F1 SOX9 GFAP
